Paper: PMC10561619
Gene lists read by software from the paper's tables and supplementary files (Rummagene). Names were converted to human gene symbols, whatever the organism studied; row order is not kept.

Column: cmar-15-1097.nxml--ID
Caption: 29 genes with P.adjust < 0.05 were identified to be significantly correlated with OS (**Table 2**)  Univariate Cox Regression Analysis of Overall Survival for 29 Methylated DEGsPCDH9MPP2SH3GL3ERBB4BAI1DPY19L2SPOCK3GPR26SUSD5THBS4SYPL2CLDN11PDE1BLRRC7MAP6TNFAIP8L3GAP43HCG4HAPLN4CLEC4GP1GRIN2AP2RX2SV2BGSTM2JPH4PACSIN1RNF180KCNK12TCEAL2
Genes (27): PDE1B, DPY19L2, SV2B, TCEAL2, GAP43, KCNK12, MPP2, ERBB4, RNF180, ADGRB1, GSTM2, SPOCK3, MAP6, THBS4, SH3GL3, JPH4, SYPL2, CLDN11, GRIN2A, TIPE3, LRRC7, PCDH9, SUSD5, P2RX2, GPR26, HAPLN4, PACSIN1
